Paper: PMC8296547
Source: Rummagene, which extracts columns of genes from supplementary tables. Genes are given as human symbols even where the study used another organism, and not in the table's order.

Column: 12915_2021_1078_MOESM15_ESM.xlsx-NEW_autophagy_full-Unnamed_1
Caption: paralog number in the different Naegleria genomes (Additional File 9-Table S7 and Additional File **15**)  Additional file 15: Table S13. Comparative genomic analysis of genes involved in autophagy in N. fowleri
Genes (23): ATG12, ATG5, AUP1, PEX3, PIK3C3, ATG16L1, ULK2, WIPI1, ULK1, ARMC3, ATG3, BECN1, ATG101, GABARAP, ATG14, PEX14, MAP1LC3A, ATG7, ATG13, PRB1, ATG10, PIK3R4, RB1CC1
